Paper: PMC11920954
Source: Rummagene, which extracts columns of genes from supplementary tables. Genes are given as human symbols even where the study used another organism, and not in the table's order.

Column: ic4c05049_si_001.pdf-2-Unnamed_0
Genes (8): C2, HMX1, C3, C4A, C7, C6, RLN2, C5
